Source: Rummagene, which extracts columns of genes from supplementary tables. Genes are given as human symbols even where the study used another organism, and not in the table's order.

Genes (19): ACADS ADA ADCYAP1 ANKK1 BMAL1 BMAL2 CLOCK DRD2 FDFT1 GLO1 NCOA3 NPAS2 NPY OPN4 PER2 PLCB4 TIMELESS VIP VIPR2
Column: 1740-3391-8-1.nxml--Gene
Caption: made assays were made for Adenosine deaminase (ADA) 22G>A (Asp8Asn), farnesyl-diphosphate farnesyltransferase 1 (FDFT1) rs115**4**  The 19 circadian clockwork related genes and the 32 SNPs analyzedARNTLARNTL2CLOCKNPAS2PER2TIMELESSACADSADAADCYAP1DRD2ANKK1FDFT1GLO1OPN4NCOA3NPYPLCB4VIPVIPR2

Paper: PMC2854106
